Gene lists read by software from the paper's tables and supplementary files (Rummagene). Names were converted to human gene symbols, whatever the organism studied; row order is not kept.

Genes (7): KRAS TP53 PTEN FBXW7 SMAD4 APC PIK3CA
Column: 41598_2024_62096_MOESM1_ESM.docx-0-Gene

Paper: PMC11102903
